Paper: PMC5830451
Gene lists read by software from the paper's tables and supplementary files (Rummagene). Names were converted to human gene symbols, whatever the organism studied; row order is not kept.

Column: 41467_2018_3367_MOESM1_ESM.docx-1-Gene_Names
Caption: the use of low-binding sample tubes and “one-pot” digestion protocols to limit total surface exposure9,**1**  Supplementary information
Genes (32): ACOT7, AFG3L2, ATAD2, ATP5F1B, C9orf78, CBR3, CCT2, COPS5, ECHS1, EIF3E, ERLIN2, FASN, FEN1, HSPA4, IQGAP1, MRPS23, MRPS28, PARP4, PFDN1, PNP, PPIB, PRDX6, PSMC3, SFN, SLIRP, SSRP1, THOC1, TPR, UQCRC1, VCP, VIM, WTAP

Column: 41467_2018_3367_MOESM4_ESM.xlsx-Sig_proteins_with_imputation-Unnamed_2
Caption: Importantly, significant differences in abundance were observed for 304 proteins between T**1**  Supplementary Dataset 1
Genes (290): AASDHPPT, ABCD3, ABHD10, ABHD16A, ACADS, ACIN1, ACLY, ACTR1B, ADRM1, AKR1A1, AKR7A2, AKR7A3, APCS, APEH, APEX1, APOOL, APRT, ARFIP2, ARL1, ARMC1, ARPC3, ASAH1, ASMTL, ASS1, ATAD3A, ATG3, ATP2A3, ATP5IF1, ATP5PB, ATXN2L, B2M, BCAT1, BCLAF1, BCS1L, BHLHA15, BST2, CA4, CALD1, CAPS, CASR, CAT, CAVIN2, CD47, CDKN2AIP, CELA3A, CELA3B, CHGB, CLGN, CLPS, CLTB, CMPK1, CNN3, COL15A1, COL4A2, COL6A6, COPS3, COTL1, COX7A2L, COX7C, CPA1, CPD, CROCC, CSTF2, CSTF3, CTNNA2, CTRB1, CTRB2, CTTN, CYBRD1, CYP20A1, CYSTM1, DCPS, DDRGK1, DDX24, DHRS7, DKC1, DNAJA3, DNAJC1, DNAJC11, DPEP1, DPM1, DPP3, DPYSL3, DYNLL2, DYSF, EEF1A2, ELOB, ENO2, ENPP2, EPB41L2, EPM2AIP1, EPS15L1, F13A1, FABP5, FAM107B, FAM162A, FAM3C, FASN, FDPS, FGA, FLOT1, FLOT2, FN1, FTH1, FTL, FUCA1, GAA, GALNT2, GBE1, GDA, GDI1, GIPC2, GLS, GMDS, GNMT, GOLM1, GPHN, GSS, GSTM3, GSTT1, H1-2, H1-5, HADH, HDGFL2, HEBP2, HLA-B, HLA-C, HLA-DRA, HLA-DRB1, HMGN1, HPRT1, HSD17B4, HSP90AB1, IDH1, IDH3A, IK, IRF2BP2, ISOC1, KLK1, LAMB2, LANCL1, LGALS3BP, LGALS4, LIMA1, MAP4, MAP7, MAPK3, MARCKS, MARK2, MAT2A, MCCC2, MCFD2, MGST2, MIF, MPRIP, MT-CO2, MTPN, MTX1, MYO18A, NAP1L1, NAPG, NBEA, NCAM1, NCBP1, NCOA5, NDUFA12, NDUFA7, NEDD8, NEGR1, NFS1, NHP2, NID2, NIPSNAP2, NIPSNAP3A, NOLC1, NPTX2, NTPCR, NUP214, NUP50, NUP54, NUP62, PC, PCBD2, PCNP, PCSK1, PDAP1, PDCD6, PDHX, PDXDC1, PDXK, PFKFB2, PGM5, PITHD1, PKN2, PLAA, PLCXD3, PLVAP, PPIA, PPIF, PPIL1, PPP1R12A, PRKCSH, PRPF3, PRPF6, PTK7, PTPN1, PTRHD1, PYM1, RAB3A, RAB3C, RAD21, RANBP2, RBM14, RBM17, RBM8A, RBMX, REG1B, RPL10, RPL29, RPL36, RPRD1A, RPS11, RPS14, RPS27, S100A13, SAFB2, SARNP, SARS2, SBDS, SELENOH, SEPTIN9, SERPINB6, SF3B4, SLC16A10, SLTM, SMU1, SNRPB2, SNW1, SOD1, SON, SORBS2, SORBS3, SPCS1, SPINK1, SRM, SRP9, SRRM2, SRSF5, STAT1, STMN1, STT3B, SUGP2, SURF4, SYT5, TARDBP, TCEA1, TCOF1, THRAP3, TIMP1, TJP2, TMED7, TMSB4X, TNS1, TOMM40, TOR1AIP1, TP53I3, TPPP3, TPST2, TRA2A, TSLIG3A, TSN, TSNAX, TSTD1, TUBB2A, TUBB4B, TXN, TXNRD1, U2SURP, UBA5, UBA6, UQCRQ, VPS29, VTN, WBP11, WFS1, YBX1, YBX3, YLPM1, ZFR, ZNF326

Column: 41467_2018_3367_MOESM4_ESM.xlsx-Sig_Protein_without_Imput-Unnamed_2
Caption: Importantly, significant differences in abundance were observed for 304 proteins between T**1**  Supplementary Dataset 1
Genes (309): AARS1, ABHD10, ABLIM2, ACADS, ACIN1, ACLY, ACP1, ACSL3, ACTB, ACTR2, ACTR3, AGFG1, AHNAK, AKR1A1, AKR7A3, ALDH1A1, ALDH9A1, ALDOA, ANXA5, ANXA6, AP1M1, APEX1, APPL1, APPL2, APRT, ARPC1B, ARPC3, ASAH1, ASMTL, ATIC, ATP2A2, ATP2A3, ATP2B4, ATP5F1B, ATP5PB, ATP6V1A, ATP6V1G1, BCAM, BCLAF1, C1QBP, CA2, CALD1, CALR, CAT, CAVIN2, CCAR1, CCT3, CCT5, CELA3A, CELA3B, CHID1, CLPS, CLTB, CLTC, CMPK1, COL18A1, COL4A2, COPB2, COPS4, COPS6, COX4I1, CPA1, CPD, CRK, CTNNA1, CTRB2, CTSD, CTTN, DAG1, DDB1, DECR1, DEK, DKC1, DNAJC8, DNPEP, DPP3, DPP7, DSP, EIF2S2, EIF3D, EIF3E, EIF3G, EIF3J, EMD, EML2, EPB41L2, EPHX2, ERO1A, ERO1B, EWSR1, FARSA, FARSB, FASN, FBP1, FDPS, FKBP2, FKBP5, FLOT1, FLOT2, FN1, FNDC3A, FTH1, FTL, FUBP1, GAA, GANAB, GAPDH, GDI1, GDI2, GLG1, GLS, GNG2, GNMT, GOT1, GOT2, GPI, GRHPR, GRSF1, H1-2, HADH, HLA-B, HMGA1, HMGN1, HNRNPA2B1, HNRNPH2, HNRNPM, HNRNPUL1, HP1BP3, HPRT1, HSD17B4, HSP90AA1, HSP90AB1, HSPA4, HSPA8, IDH1, IDH3A, ILF3, ISOC1, KHSRP, LAMA4, LAMA5, LAMB1, LAMB2, LAMC1, LGALS3BP, LIMA1, LMNB1, LMNB2, MACROH2A1, MAP4, MARCKS, MAT2A, MCCC2, ME2, MECP2, MIF, MTDH, MYDGF, NARS1, NDUFB10, NDUFS4, NENF, NID2, NIPSNAP3A, NOLC1, NOP58, NPEPL1, NRCAM, NTPCR, NUDC, NUDT21, NUMA1, OSBP, PABPN1, PAFAH1B2, PARP1, PCNA, PCSK1, PCYOX1, PDAP1, PDCD4, PDCD5, PDCD6IP, PDHX, PDLIM1, PDXDC1, PDXK, PGD, PGK1, PGM2, PITPNA, PLCXD3, PLEC, PNN, PPIA, PPP1R12A, PRKCSH, PRPF6, PSIP1, PSMA7, PSMB4, PSMC3, PSMC4, PSMC6, PSMD2, PSMD3, PUF60, PYM1, RAB21, RAB27A, RAB3D, RAD50, RALY, RANBP2, RAP1B, RBM14, RBM8A, RBMX, RDH14, RDX, REEP5, REG1B, RNF40, RNH1, RNPEP, RPL10, RPL22, RPL35, RPL36, RPS11, RPS14, RPS23, RPS27, RPS5, RPS6, RRBP1, S100A11, SAFB2, SARNP, SBDS, SCG5, SEC24C, SELENOH, SEPTIN9, SERPINB1, SERPINB6, SF1, SF3B3, SFPQ, SLC25A12, SLC25A24, SLC25A6, SMC1A, SMC3, SNU13, SNW1, SORBS2, SPTAN1, SQOR, SRI, SRM, SRP68, SRRM2, SRSF1, SRSF6, SSR4, STAT1, STRAP, STT3B, STX12, STXBP1, STXBP3, SUPT16H, SURF4, TARDBP, TARS1, TCOF1, THRAP3, TMED7, TMEM214, TMPO, TNS1, TOLLIP, TOR1AIP1, TPM3, TPP1, TPPP3, TPR, TSN, TUBA1B, TUBA4A, TUBB, TUBB4B, TXN, TXNDC5, UBA1, UBE2L3, UBE2M, USP5, USP9X, UTRN, VAMP8, VAT1, VCL, VCP, VDAC3, VWA5B2, XPNPEP1, YBX1

Column: 41467_2018_3367_MOESM4_ESM.xlsx-Common_sig_proteins-Unnamed_2
Caption: Importantly, significant differences in abundance were observed for 304 proteins between T**1**  Supplementary Dataset 1
Genes (55): ABHD10, ACADS, ACIN1, AKR7A3, APEX1, APRT, ASAH1, ASMTL, ATP2A3, BCLAF1, CAVIN2, CLTB, CMPK1, DPP3, EPB41L2, FDPS, FLOT1, FLOT2, FN1, FTL, GAA, HLA-B, HMGN1, HNRNPH2, HPRT1, ISOC1, LGALS3BP, LIMA1, MARCKS, NIPSNAP3A, NOLC1, NTPCR, PCSK1, PDHX, PDXK, PLCXD3, PPP1R12A, PRPF6, PYM1, RBM14, RBM8A, RPS27, SAFB2, SARNP, SBDS, SELENOH, SNW1, SRM, SRRM2, STAT1, STT3B, SURF4, TCOF1, TPPP3, TSN
